Paper: PMC5483303
Source: Rummagene, which extracts columns of genes from supplementary tables. Genes are given as human symbols even where the study used another organism, and not in the table's order.

Column: 13039_2017_325_MOESM3_ESM.xlsx-Blad1-Additional_file_3_Putative_fusion_transcripts_detected_at_mRNA_sequencing_of_the_second_sample_from_the_dedifferentiated_liposarcoma
Caption: the potential fusion transcripts that were detected at RNA-Seq was considered significant (Additional file **3**)  Putative fusion transcripts detected at mRNA sequencing. (XLSX 26 kb)
Genes (39): ABHD4, ACSS1, AP4M1, BRAF, BSG, CCDC152, CCDC73, CDH4, CNNM2, COL1A1, CTDSP2, DTX1, FRS2, FSTL1, GLIPR1, GOLGA4, HACE1, IGFBP5, IGK, IQCK, JUNB, LIFR, MED12, MMP2, MRPL44, NUMA1, ODF2L, OSER1, PCM1, PKM, PPP2R3C, PRR4, RBL1, RBM19, S100A6, THAP11, TRB, UBE2E2, VAPB

Column: 13039_2017_325_MOESM3_ESM.xlsx-Blad1-Unnamed_1; 13039_2017_325_MOESM3_ESM.xlsx-Blad1-Unnamed_11
Caption: the potential fusion transcripts that were detected at RNA-Seq was considered significant (Additional file **3**)  Putative fusion transcripts detected at mRNA sequencing. (XLSX 26 kb)
Genes (35): APMAP, APOLD1, ATXN3, B2M, BCAS1, CCND1, CCT3, CIRBP, COL1A1, COL6A1, CYP24A1, CYTH4, F5, FTL, GGT7, GLYR1, GNE, HNRNPH2, HNRNPU, IAPP, IRF2BPL, ITPRIP, JAZF1, LPCAT2, NOAZFP, POP7, RGL2, SLC7A2, SMAD5, SPAG16, SPTLC1, SRRM2, TAS2R42, YAP1, ZDHHC17

Column: 13039_2017_325_MOESM3_ESM.xlsx-Blad1-Unnamed_10
Caption: the potential fusion transcripts that were detected at RNA-Seq was considered significant (Additional file **3**)  Putative fusion transcripts detected at mRNA sequencing. (XLSX 26 kb)
Genes (38): ABHD4, ACSS1, AP4M1, BRAF, BSG, CCDC152, CCDC73, CDH4, CNNM2, COL1A1, CTDSP2, DIPK2A, DTX1, FRS2, FSTL1, GLIPR1, GOLGA4, HACE1, IGFBP5, IQCK, JUNB, LIFR, MED12, MMP2, MRPL44, NUMA1, ODF2L, OSER1, PCM1, PKM, PPP2R3C, PRR4, RBL1, RBM19, S100A6, THAP11, UBE2E2, VAPB
